Paper: PMC12776212
Source: Rummagene, which extracts columns of genes from supplementary tables. Genes are given as human symbols even where the study used another organism, and not in the table's order.

Column: tcr-14-12-9063.nxml-Table_3-Targets
Genes (10): RECK E2F2 PLAUR ITGB1 PDK1 DICER1 PDCD4 ALCAM CDC14A PTEN
